Paper: PMC11081938
Source: Rummagene, which extracts columns of genes from supplementary tables. Genes are given as human symbols even where the study used another organism, and not in the table's order.

Column: mmc3.xlsx-Supplementary_Table_S5-Table_S5_Identified_differential_genes_between_MDDS_patients_and_healthy_controls
Genes (12): ATF3, CCL2, CDKN1A, IL1A, MUC17, NLRP2, PRF1, RPE65, TMPRSS3, TNFAIP3, TNFRSF12A, ZFP36

Column: mmc3.xlsx-Supplementary_Table_S5-Unnamed_4
Genes (13): ANKRD40CL, ATF3, CCL2, CDKN1A, IL1A, MUC17, NLRP2, PRF1, RPE65, TMPRSS3, TNFAIP3, TNFRSF12A, ZFP36
